Paper: PMC5863950
Source: Rummagene, which extracts columns of genes from supplementary tables. Genes are given as human symbols even where the study used another organism, and not in the table's order.

Column: v1.xml-Table_2-Marker
Genes (12): CCL2, CCL20, CCL3, CCL4, CCL5, CXCL8, GNLY, IL1B, IL21, IL32, IL6, TBX21
